Paper: PMC7386311
Gene lists read by software from the paper's tables and supplementary files (Rummagene). Names were converted to human gene symbols, whatever the organism studied; row order is not kept.

Column: mmc2.xlsx-UP_gene_interactions-Gene_1; mmc2.xlsx-UP-_network_2-Organism_H_sapiens
Caption: Multimedia component 2
Genes (13): AVPI1 ADAMTS5 LCN2 PZP MMP13 DDIT4 CXCL6 RECK MMP10 CEACAM7 IL6ST MMP16 MMP9

Column: mmc2.xlsx-UP_gene_interactions-Gene_2; mmc2.xlsx-UP-_network_2-Unnamed_1
Caption: Multimedia component 2
Genes (12): MMP9 MMP10 DDIT4L MMP13 DDIT4 TCIM CLIC6 PRSS27 CSF3 GSDMA MMP16 RECK

Column: mmc2.xlsx-UP-_genes-Symbol
Caption: Multimedia component 2
Genes (22): RECK CSF3 WNT4 CLIC6 IL6ST MMP16 PZP MMP10 DDIT4L PRSS27 MMP13 MRGPRX3 CXCL6 LCN2 CEACAM7 C17orf67 TCIM ADAMTS5 GSDMA DDIT4 AVPI1 MMP9

Column: mmc2.xlsx-Down_gene_interaction-Gene_1; mmc2.xlsx-Down_Network_2-Organism_H_sapiens
Caption: Multimedia component 2
Genes (16): DCTN1 PDK4 PSMC3IP TBPL1 DNAH7 STON1 LIMK1 HAP1 NID1 MYL7 TAF9 CSF1 MYL9 NDP MYLK CSF1R

Column: mmc2.xlsx-Down_gene_interaction-Gene_2; mmc2.xlsx-Down_Network_2-Unnamed_1
Caption: Multimedia component 2
Genes (14): RCSD1 STON1 THSD7A CSF1R NID1 MYLK HAP1 DNAH7 PDK4 KCNE3 PAK5 VASH1 FAM181B MAOB

Column: mmc2.xlsx-Down_gene-Symbol
Caption: Multimedia component 2
Genes (26): IFITM10 ANKAR MYLK DCTN1 STON1 RCSD1 CSF1R THSD7A CSF1 MYL9 LGI3 LIMK1 VASH1 PAK5 TAF9 KCNE3 DNAH7 NDP NID1 FAM181B HAP1 PDK4 MAOB TBPL1 MYL7 PSMC3IP

Column: mmc2.xlsx-string_protein_annotations_down-node
Caption: Multimedia component 2
Genes (16): FAM181B IFITM10 MYLK CSF1R NID1 PDK4 RCSD1 STON1 DNAH7 VASH1 ANKAR PAK5 LGI3 THSD7A MAOB KCNE3

Column: mmc2.xlsx-string_protein_annotations_up-node
Caption: Multimedia component 2
Genes (12): GSDMA CLIC6 MMP13 MMP9 C17orf67 CEACAM7 TCIM PRSS27 WNT4 DDIT4L CSF3 MRGPRX3

Column: mmc3.xlsx-VENN_UP-1826_common_elements_in_H1N1_and_icMERS
Caption: Multimedia component 3
Genes (1772): TEP1 IRS2 TRIM14 GPR45 WTAP MAGT1 RANGAP1 RIN1 AHCYL2 ZNF783 COBL ZNF709 GJD3 LIN52 H1-2 NCF1 KCTD12 NDC80 E2F2 FBXW10B H2AC20 SHC3 KRTAP10-10 LAT2 PCGF5 WFDC3 TNRC18 DDA1 WWTR1 ZNF333 ID3 DENND2C PRR3 FRMD3 IZUMO4 IRGC FBXL8 HSPA6 CYP2C18 PABIR3 RAB32 FTMT KLF10 CDKN2D PARP10 POFUT1 PPP1R3F CCL5 OTUD4 ANKRD22 ATF7 MRTO4 RBM11 VEGFD EGFL8 CHRNA5 PPFIBP1 SEC61G SPRR1B FOSL1 ARL8A ADAMTSL1 KLB DDIT3 NPC1L1 SLAMF7 CYP2C9 H2AC7 TMEM171 MYH7 ZNF160 DEGS1 DLG2 MAP4 KDM6A BRIP1 ATF4 ZNF275 KIR3DL3 CORT SPSB1 EIF2S1 KIAA1217 DNAH3 ALG11 ASB4 HES5 AIDA MAPK1IP1L C15orf40 SECTM1 RPS6KB1 CBLL1 EXOC3L4 SPRR2D DUOXA2 TRIM41 RNF38 UBE2D3 PXDN ME1 BEGAIN ID2 CDK12 DISP1 YJU2 KRABD1 SETX ENHO RHEBL1 TLR2 GLP2R METTL1 PER2 SMNDC1 MPHOSPH6 C1orf54 KLF8 SERPINB11 IGF2 TIA1 MED17 SCAMP1 CLTB PDE4A DRD2 LAMB1 RUNDC1 ZPBP C1orf21 GPATCH4 ZCCHC24 ERGIC1 OAS3 CLMB SMPD3 CSTB LRRC39 OVOL1 SLMAP N4BP1 SLC7A11 CHSY1 SPINK7 POLR1A MUC6 TRIB1 SBDS PLAU SH2D3A BCL7B PDLIM5 H2BC12 CDKL5 HAMP RORB CTSO TSPAN9 ZMYND15 GBP3 TREX1 MESD CCR1 SREBF1 RASSF3 PDE4D NIBAN1 AGBL1 ZNF467 PROSER1 TIPIN SLC35F5 H2BC21 PMM2 LIPH MPZL1 TBX10 MEF2D CALB2 MUSK PLAC8 ZNF43 PLEKHM1 MAP2K7 NKD2 METRNL FAM89A RIPK1 ZNF680 CXCL9 TRIM7 IBTK LACTB2 METTL22 RABGAP1L KIF26B SLC25A32 PPP1R15B STARD4 SLC16A1 KLF14 ITPR2 ADCY7 KCNK7 UPF2 EDNRA COL4A6 LYSMD2 CALCOCO2 SOD3 GATA3 NRIP1 CASKIN2 FASTKD2 JUND ABCB10 PTGER4 CIROZ C2CD4B SSX2 TRAFD1 SPOCK1 HAPLN3 H2AC16 SH2D4B PLOD2 ZNF614 TIMP2 SBK1 BRD2 NEXN LRRC8A LIMS2 CDK11B P2RY2 POLR3C TMEM161B FEM1B ARHGAP23 CARD10 CLDN4 PEX13 FERMT2 AAK1 TMEM201 CRTC2 TMEM158 FCHSD1 DOT1L NAA15 STAM2 WDR4 FNDC3A ITPRIP CENPN VIPR2 PLSCR1 ADAMTS14 ORC4 CHAF1B SNAI2 UBFD1 CNKSR1 CEP104 NEDD1 BTC CIITA DCUN1D3 CELF2 ACP5 DENND4B EPS8L1 TMEM164 ETHE1 NFAT5 ZNF121 LATS1 PDGFRL GP6 PTPN23 TPK1 SERTAD3 SLC25A30 TUBB2A KLK14 RELA PHLDA1 CCDC9 TMCC3 AHNAK ANKRD2 ATG7 HAAO GJB6 TNFRSF4 GATA6 MYH3 NDST2 PA2G4 GPSM1 TTI1 GJC2 CCDC85C HNF1A DEFB129 AVPI1 CTRC PLCL1 H2BC14 ARSD ASB10 FAM120C PPM1K SPOP HBQ1 ZNF507 TAGAP TSPAN10 C21orf91 SOCS1 ICAM1 NKAIN4 COL8A2 OTOS TNFSF9 ZNF101 RARA MIER1 GFOD1 IPPK GPR37L1 PNO1 DENND3 CREM COL4A2 USP33 ZNF548 ASTN2 EIF4ENIF1 IL1R2 MMAA RC3H1 SEC16B IFIT1 IL23A TRPM5 KLHL33 SRRM1 ZCCHC8 NRG1 IGFLR1 TMEM167A PUS7 MICA ING5 NIPA1 RNF213 MMP17 CBLN3 SFT2D1 TATDN2 ZFHX2 INF2 LAMC2 MCTP2 ADAM8 TCF7L2 MXD1 PSME2 TMEM128 MAP3K14 PGLS IFI27 VWA5B2 IL17C ARHGAP26 WDR5 SPHK1 CCDC87 ID1 ELF4 USP15 EMILIN1 STAT2 NOTCH4 CCDC59 CA14 HNRNPK ADAMTSL4 NEFH ZC3H12A TOGARAM2 LTB PUS3 CEBPD TMEM40 MT2A GBP1 NUP98 CTDSPL2 ABT1 USP6NL CYP21A2 AVP SUMO1 TSKU CRIM1 PIGA SUZ12 TIMP1 CADM1 MCFD2 GPR68 GNRH2 CTTN A2M MAP2K3 FUT4 DOP1A CYB5R3 PHLDA2 THAP6 RNF122 ZDHHC14 NRP2 EBI3 ARID1B PTP4A1 RGS2 VEGFC PRDM8 GNB4 UTP15 DNM1L TRAPPC14 PRSS3 TNFRSF11A NES STING1 GPR12 HAUS6 MYL12B ITGB8 LLPH BCL2A1 RAD54B ATG2A MST1R LYG1 RETNLB ASCC3 PIPOX PPRC1 SAV1 CLK3 CHAC1 MRTFB CXCL1 IL15RA BATF2 SLC28A1 KAT2B PSEN2 SH3GLB1 DCP1A HDAC7 ZMIZ2 MT3 AQP10 U2AF1L4 BNIP2 WDFY2 ZBP1 PSMA1 CAPRIN2 EPC1 SLC34A3 FZD8 AGMAT LGALSL PCDH1 FBXL14 SRGN KDSR TNFAIP8 ACBD5 VPS36 PLAT FHIP2A COL22A1 SLC22A23 MORC3 SSC5D PELI1 ARL5B ZC3H12C PLXNA4 ZNF557 IGF2BP2 FGR PLEKHA2 PHC3 COL23A1 FST NOPCHAP1 TIAM1 STC2 ITM2B CCDC137 CACNG3 MTMR9 ZDHHC21 LFNG BRSK2 OR10A5 PDCD2L OGFR SYNPO CAPN5 ELF1 PHLPP2 TGFB1I1 PITX1 SLC15A3 CXCL10 CDK5R1 PDLIM7 EIF2AK3 NCS1 PIAS4 PLEKHG2 CAPRIN1 C2CD4C LTO1 RFTN1 ZNF91 RHEX STEAP4 RELL1 RAB5IF APOBEC3F BLTP3A NPLOC4 MZT2B ARID3B DISP2 STK17A FASTKD3 SET AZI2 FKBP14 LAMP2 FRMD5 BLNK H2AC4 PNMA8A QKI HRK IL6ST ZNF730 RHBDD3 RAC2 GSX1 CCDC57 ZNF44 BCL2L15 UCN2 CNTNAP5 IL15 TOR1B KLC2 SLC25A41 GRHL3 EHD1 GJB4 AKIRIN1 TMEM109 SIGLEC5 ADAMTS13 GLRX2 CCL3 SOX21 GLIPR2 DRAP1 SYNE3 ZNF462 DCAF10 TRAF2 RNF216 SUSD3 CACNA1C DCTN6 PRLH ZCCHC4 SRRT CYRIB KMO SERPINB13 FEM1C GPRIN2 EGLN3 OR5H1 ERAP2 FRMD8 GML PLK2 TENT5A MUC2 SLC35E1 PLEK2 CRLF3 UBE2Z MRPS18C ZC3H3 PRR13 SIN3B C9orf85 H2AC17 ZNF516 SLC26A4 NNAT RND2 LRATD1 ZNF598 TINAGL1 CYB5R2 SPATA2L PDIA3 TDRD12 SPTB PRPS2 CHCHD5 CCDC85B LRRN2 CXCR5 GOSR2 TAPBPL CPNE6 PIWIL4 KRT23 TRIM47 CAVIN3 VPS33A SH2D5 P2RY6 ANGPTL4 CXCL11 APCDD1L JAK3 UBE2Q1 FBXO11 CKS1B TAF1A NOTUM ZNF257 FRS3 EMX1 SLX1A USP42 TRIM35 FKBP11 ZNF646 SNAI1 KIAA0513 MARVELD1 PTPN12 TCAP MID1IP1 RABGEF1 CAVIN1 GOSR1 AK2 CDC42BPB SRF IGFBPL1 PGF ROCK2 FAM13A GJB7 GJB2 KPNA5 C1R TMEM217 RAD9A RP2 RET TUBA8 AIFM2 CXCL16 RPS6KL1 CILP2 COX17 RPTOR HSPA5 RINT1 GCNT1 MTF1 TP53TG3 GPN2 TIPARP AKAP17A SUB1 PAG1 AMN CCL20 IREB2 NRIP3 IL1RAP RGS20 ZNF655 KCNQ4 CEACAM1 PXK BCL3 NOM1 ZNF701 TBXA2R TUBG1 SOD2 FGF2 HTR1B TMIGD2 TICAM1 PCF11 ZFP36L1 HNRNPU POU3F1 MPIG6B TBX1 TMC7 ARLN LIFR SFR1 UHRF1 TAP1 FGD6 SMG1 CTSC G0S2 ZRSR2 S1PR3 ECM1 ERN1 IFNAR1 IRAK2 PADI1 THSD1 LHFPL1 CHI3L1 BPTF H2BC13 PRRG1 SAMD9L MAB21L3 IFITM1 RNF13 H2AC6 RIOK3 H2BC17 TNFSF15 DCUN1D5 APOBEC3B CPNE4 ANKFY1 HOXD9 BCAP29 PAPLN SLC67A2 C11orf96 SLC6A9 GNG5 SNX22 ITSN2 NUDCD1 TSPAN14 ATG4B TMEFF2 GDF1 SPPL2B BCL2 ACER1 ELMO2 RPL3L TMC8 FBN2 MET HAS3 CATSPERB CREB1 HEXIM1 SBNO2 DEFB4A ETV6 SGPP2 NUP50 SLC39A8 C1orf174 HESX1 TOR1AIP2 RORC ZNF346 CYP2J2 ZNF226 BCOR TAF4B GPR37 TH GABRG2 LAG3 DLC1 TNP2 MARK2 TET2 SHFL S100P ERI1 CYSLTR1 GSTM5 H2BC5 CHIA UBE2L3 RFT1 DCAF5 MICALL2 IL7 MOB3B RPL23 AK3 ISG20 RUNX3 FA2H SLC16A8 SLC36A4 ZBTB32 ST3GAL3 INSL3 TNFRSF1B RBM45 CLDN5 SLAMF1 ZSCAN1 CHD7 MAFB IL12A JPH2 UNK SCD5 CDC42EP1 NOC4L FABP5 NPHS2 S100A8 VANGL1 IRF7 SLC6A8 C1QTNF12 ZBTB43 MYO1F LDLR GPRIN1 CRABP2 RREB1 HIRA ADAM22 AXL ATXN7L1 CCL24 PRKCE CD276 HERC5 LCE3D IL4I1 ZNF543 ZCCHC2 IQSEC3 FOXA2 ATP10A ASPRV1 NEDD9 HSPB9 PSG1 PPP2R5B RBM33 RHBDL2 MAP3K5 FBXO31 SCARB2 SAR1A WDFY3 PAOX IGDCC3 RSAD2 GCGR TFR2 ABAT SDSL PRRX2 FERMT1 OSBPL3 HIC2 SLC25A22 CAMKK1 BANK1 DDX19A DDX60L TENT4B SPRR3 CGAS AOC3 RNF207 CREBBP HERC4 CH25H OPTN BBC3 ITPKA ZFAND2A PPP1R18 BDP1 AP4S1 PNKD TNPO2 CPN2 NOD2 SLC30A6 MFN1 SYNPO2L RAX NCK2 VEZF1 RAB31 ZNF418 TLNRD1 H2BC9 NKAPL XIAP OPA3 LAD1 TNFRSF12A SLC8A1 DISC1 NRIP2 CKLF ZC3HAV1 GH2 MSI1 CLDN11 MIA3 SPTBN1 YTHDF1 MAVS TGDS ZNF438 ARHGAP25 ALPP RHBDF2 ASB6 COL20A1 RPP14 ETNK1 MUC1 OAS2 HNF4G CDX1 GRB10 PKP2 CHEK2 RNF39 IL13RA2 RASGRP3 NR4A3 ARMC8 UNC5A ARMC5 CARD6 TPM3 TRMT6 ATAD3B CXCL13 MRPL44 H2BC11 DNMT3A RND3 CLIP1 BMP2 MYOD1 RANBP3 PEAK1 ANKK1 PPP2R2B CPEB3 EGFLAM EGR4 TRAF6 DUSP12 CASZ1 KCNQ3 SNRPC TTC7A DHX36 PTK2B SEMA3B TDRD7 LMNB2 TLR1 SLFN12 BAIAP2L2 CD2AP PRIM2 MXD3 STMN1 DGKZ AKAP8 RAP2B ADAMTSL2 SOBP UFM1 TAP2 GPR142 ARID5A ESF1 NINJ1 HMX1 MDGA1 RRH TMEM86B DUOX2 DOC2B OPRD1 CNOT4 GRIN2D ZNF200 PHF21A GNAI3 ARF4 CXorf38 MPZL2 MAU2 ATXN7L2 H3C11 MAX EREG GOLGA6C SYMPK PYDC1 TRIM25 RAD23B PDP1 ENPP1 RXRA CSTF3 NUFIP2 TXLNG TPMT SNX18 CYP3A4 MATN1 SPRED1 TRA2B B3GALNT1 RASSF2 RBM28 RSL1D1 TMEM54 PPP1R3B LAMA4 PMEPA1 ZNF668 PTGS2 GPBAR1 ZNF107 JPT1 FOXD4 HGSNAT SLC2A5 FAM177A1 RRP15 BCL9L F3 PTMA ETV3 METTL4 NXNL1 POPDC2 ZDHHC8 NIBAN2 ZNF770 TAOK3 DSG3 LY6E UBOX5 RBBP6 E2F3 KLK7 GLIPR1 CKAP2 SPINK4 NDEL1 SIKE1 NFKBIZ SPCS3 PRSS2 CCDC149 VARS1 XRCC3 SHISA5 SAMD4A OR7C2 SON GCNT2 PCDHB13 PLAAT5 TAGLN TOLLIP SLCO4A1 PURA TRIL MIDN MYO19 FICD MX1 TYW5 TRIB2 TGM2 NFKBIA SPART SEH1L CHST2 TASOR2 EXOC3L1 MMP12 LRATD2 HK2 NOS2 ABHD11 MAMSTR RALGDS MYADM FSAF1 PARD6B FOSL2 RRAS2 IBA57 BRD4 ACE2 RBMS1 RBX1 DGKQ PLSCR2 PPAN SPEN HIVEP1 ZUP1 DHTKD1 TMEM154 RNF126 H2BC3 TRIM36 PDE4B STK40 PLAAT2 ANKRD11 LBH KCNK9 MAP2 TLE1 MT1M WHAMM ZNF784 ENC1 SRRM3 UBQLNL SPDYA ATP1B2 TNFRSF10B ZNF446 AQP1 DIMT1 ADA2 LRRC4B MREG SLC35B4 ATXN1L SRSF7 ZC3H7B TUBA1C CMTM1 MBIP FKBP3 TUT7 RSPO3 SERPINB5 NSUN4 ZBED2 MDM2 SOAT1 C19orf38 SP1 STK10 MMP1 ACTN2 SEC23A PXN TMEM51 PPP1R12A IFNA4 CTNNBL1 RPL24 ATXN2L PDE4DIP CD79A CCL4 COL27A1 ZNF766 LPAR1 PYGM HPS1 ZNF880 SYNPO2 ACOX2 RHOF FAM167B TSNAX RDH11 CSTF2T PLA2G4D SOAT2 FXYD3 HIP1 AFG2B CRYBG2 H3C2 SEMA4D ELOVL7 TMTC1 MT1B SSPN GBP5 EIF1AX MANF UBE2J1 UGGT1 IL36G PAIP1 SLC16A3 RAB22A H2AC14 LRIF1 DIO2 RLIM TMX3 EEIG2 PIM3 PRPF38A YTHDC1 TUBB3 EIF5 CLDN23 TRIOBP COX5A NR3C1 RTBDN SLC5A11 GGTA1 FSCN1 MT1H TTPAL BTN2A2 AFG1L RCOR1 IFI44 SLC44A1 S100A12 CYB5B KHDRBS1 CCNK TNFRSF25 RIGI IL1B NRG2 POMP BIRC3 FAM133B MBD2 S1PR2 NIPA2 PPARD RASAL1 TRIM46 CSNK1G2 CYP4F11 TCL1A NR1D1 PLA2G4C H3C10 NAIF1 NSFL1C GPR3 TEX19 SLC14A2 MED26 ZFYVE26 ZBTB7B IL18RAP ZBTB49 OR52K2 ZNF341 HEG1 ITPK1 ACTL6B CACNA1I VTI1A SP110 CLEC2D CXCL3 IFIT3 ITGA11 LGALS9C ITPKC TLE4 METTL8 SEC14L1 TOR1AIP1 TOR1A ANKDD1A TRPM6 LPAR6 FCRLB RNF135 PLEKHA4 CCL28 HS3ST1 PAX9 IL4R SLC17A4 PLCB2 NXPH4 ZCCHC10 LAIR1 TMEM170A BRWD1 ACVRL1 VMA12 TFAP2A LGALS2 WDR90 SMCHD1 VCPIP1 PARP4 DEFB1 PDS5A KREMEN2 UPK1A BRF1 VAV2 CAV3 AQP6 GPAT2 PPP3R1 GLS RGMA ARSJ SCLT1 ZNF284 SH3TC2 LATS2 MGRN1 MT1E SLC25A37 KLK10 WASHC4 PYROXD1 TSPAN2 C2CD4A NOC3L ISG15 SSB LMTK1 MOGAT3 SYVN1 FANCA CARD8 SERTAD1 NFKBIE BAG5 MRPL35 POLM OSBPL11 SH3KBP1 GABPB1 ZFP36L2 FZD4 ANO3 CLPS IER5L MOBP IER5 IGFBP1 STXBP5L SPRR1A GPR132 DAZAP1 PANX1 SH2B2 EXOSC9 PPP1R10 NLRP5 SMPX PPP3CC L2HGDH BOLA3 DHX33 RABAC1 BPNT1 TFPI2 NLRC3 SERPINE2 HIVEP3 TRADD TNXB TUBB6 MPRIP FNDC3B LARP7 ST8SIA2 HES4 DKK1 SLC31A2 GPHB5 SCO2 TUFT1 KLF4 SLC2A14 RELB ZNF92 XXYLT1 GABRE RMI1 RHPN2 NAPG IRS1 ICOSLG DPM3 ADAT2 SERPINB9 GLIS2 SEMA6B EXOSC3 SPTLC1 MT1A SCT TUBD1 MNMIP1 GZF1 CXCR3 IFI44L TTF2 CA2 HOXB3 BMPR1A LCE1C PPAT PRSS36 MAPK8IP2 ASB2 XDH HMGA2 COPZ2 KCNB1 FBXO5 ODR4 TAS2R5 IL1RN NFKBID ZNF562 SPIN4 APOBEC3A GPD2 TSLP PTPRE MICB RELT PPCDC CMTM3 MED13 GLI3 TMOD4 SRFBP1 ST8SIA3 NLRP1 KCNMB1 PHF8 CNGB1 METAP2 BATF3 TMEM239 COL1A1 IL1A RGL1 S100Z TRANK1 CFAP410 CYP3A5 HIF3A FKBP1A DNAJB9 EMILIN2 STIMATE ZNF765 ESR1 CCL26 NFS1 CDCP1 KIN DLGAP4 LAMP3 SPOCD1 HSH2D CAMSAP2 DCK ZBTB20 SPRR2E SLFN5 GOLT1A MNT SP100 CHST15 PMAIP1 RBBP8 FAM241A SSU72 FRZB TMEM92 STK3 ADAP1 TMEM131L BAMBI ORM2 RNF4 NCEH1 RLIG1 MRPL32 SCAF11 NAMPT TAF1D SPTY2D1 UCHL3 SMOX CDK5R2 CSNK1E AMOTL2 LRRC4 SRP19 UBE2O NAGS BEST2 COXFA4L3 LNPEP DR1 LRP8 KAZALD1 NAB2 MIER3 GPR17 TMEM175 BMAL1 PRELID1 STOML1 SH3BP2 COL14A1 CASP10 NTNG2 ZNF518B JAK2 LMF2 BCL10 IRF2BPL CALHM6 TM6SF1 MOSMO GAL3ST1 DYNLL2 DND1 HINT3 CDK9 GMPR ARL14 CCR10 SPRYD4 STAG3 IFIT5 RGS16 IL22RA1 HTR7 NACC1 KRT80 WIPF3 PLAGL2 LYAR TAC4 PLEKHG5 IQSEC2 RFFL TMEM191B OASL PLEKHA3 NACC2 PNPT1 GSDMC UPB1 LHFPL6 SCNM1 FOXE1 NRSN2 PML DUSP8 CYLD CIB2 VAMP5 RPS6KA5 CCDC88C PSMB10 ASB1 IFIT2 LONRF3 DHX58 RASGEF1B TTC32 BLZF1 GAL BATF FYB1 KRT85 CNP ZBTB47 ERAP1 GUCA1B SUSD1 CD7 YAF2 APBA3 PLEKHA7 PRSS22 MEF2A SIK3 HRH1 LPIN1 BCAR1 ADM CCL21 DOK3 ARMCX1 BHLHE23 MX2 SENP5 ALOX15B CDV3 LOC728743 LY6D RAPH1 MMP25 FGFBP1 FBXL18 B3GALT6 RNF43 ABCC3 FRS2 GALNT4 GABRB2 ZNF426 TNFSF14 SP140 STMN4 MYH14 NFIL3 ARRDC4 CCNJ ACTL9 RPS2 PAX7 NOX1 CAMK2N2 ADAMTS7 RBM43 VASP FRMD4B CIMAP1D ZNF431 ABHD13 YIPF5 ICAM2 RAD51B TBC1D1 RNPC3 ACSL5 ARHGAP27 IL7R ARFRP1 HOXB4 SNCG PRMT2IP SORD TRIM6 UBQLN1 CDC42EP2 YRDC CLIC3 QPCT LINGO4 PLK3 GALNT14 VDR NTRK3 C11orf24 DPH3 HSD17B1 APOLD1 POLR1B FOXD1 KIF1A NOL6 NUP62 RTP4 SZT2 VPREB3 UTP3 ITGB7 LILRB3 SRSF10 BICRA IFI30 FCER1G FOXN2 IDO1 MIS12 SAP130 ZNF165 SIDT1 CD209 SEMA7A ANKRD12 UPP1 FZR1 CLTRN H3-3B PEX14 ZNF729 H2BC15 PRR7 HPCA ZNF493 MDM4 CEBPG SCGB3A2 CHMP2B PLAA S100A10 CITED2 IL32 EGR3 HSPB6 SIRPB1 MND1 SCARF2 FBLL1 GPRC5C ICAM5 SNRPB2 CD300A ZNF618 PIGL FGFR1

Column: mmc3.xlsx-VENN_UP-103_common_elements_in_icSARS_H1N1_and_icMERS
Caption: Multimedia component 3
Genes (100): INPP4B DUSP2 CSRNP1 EDN1 CD83 HBEGF ZNF750 BAIAP2 NLRC5 IER3 CD55 CSH1 DUSP6 AREG C1orf162 LIF ALB STX1A SOCS3 RNF148 ASCL2 NR4A2 EMP1 S100A3 MAFF DUSP5 VEGFA RASD1 HDAC9 CLCF1 CFL2 RTKN2 HCAR3 SAA2 NR4A1 MATCAP1 NANOG MYH6 TRAF1 MAGOHB GADD45B GDF15 ECHDC3 ZBTB24 FOS AVIL DUSP1 ANKRD37 MISO1 VNN1 CLEC7A ZNF707 MAP3K8 CCDC68 SLCO3A1 OFD1 EGR2 JUNB TAMALIN FOSB HLA-DQA2 TNFAIP3 GON4L CBR3 KRT6B GARIN1B JUN ZFP36 VMP1 KLF6 ERRFI1 LMF1 SLC25A25 GSTT2 HLA-DOA SIK1 PPP1R15A ATF3 XAF1 INHBA MYC ALS2 HES1 KLF2 COL11A2 EGR1 HEXD CCNL1 IER2 GNAZ AHRR CCN1 CXCL2 MFSD2A ADRB2 NCOA7 RAB11FIP1 IL6 PRDM1 ITIH4

Column: mmc3.xlsx-VENN_UP-74_common_elements_in_icSARS_and_icMERS
Caption: Multimedia component 3
Genes (68): CERCAM ATAT1 B3GNT5 PPIL2 EDN2 DUSP4 GPLD1 CCDC88B CCL2 NPM2 TNFSF12 HLA-DPB1 PER1 TMSB15B CARD9 TM4SF1 CLASRP CTSZ GSTM2 CAMLG GLI1 SLC9B1 PABPC1L ANXA9 NEIL1 PHF14 ENO3 TRO ADARB1 GEM LAT RIC8B APOBEC3H SYNGAP1 RARRES2 CLEC18B SLC25A35 RABGAP1 SPECC1 CD72 ATG16L2 RNF215 AR MST1 ABCA1 SGTB ZNF692 XG DTNBP1 MMD SEC31B TNFSF4 HKDC1 SLC25A27 LIN7B ACAP3 GSTM3 IL17RD CIMAP1C LMCD1 MRAS JMJD7-PLA2G4B PROC BACH2 ZNF239 ANKRD36B ANKRD23 MGA

Column: mmc3.xlsx-VENN_UP-85_common_elements_in_icSARS_and_H1N1
Caption: Multimedia component 3
Genes (69): DIP2B CPZ FGF18 MMP7 RBM3 DLG4 BHLHE40 TYMP ZFPM2 CALCA LASP1NB HSF4 PVRIG IFFO1 TAS2R9 AGER LRRFIP1 ANKRD18A HLA-DRA ATXN7 PGK1 DDC TGIF1 ANGPT2 LAYN METTL21A MACF1 ZNF135 PSORS1C1 CAPN3 MUCL3 IL3RA GOLGA8F NXF3 HERC6 IFNLR1 TRIM22 CREB5 CPT1B HCAR2 RASSF8 RIPOR2 PHF20 POU5F1 C1orf74 SSH1 LIMD2 ARHGAP30 CALHM5 SSTR2 NHLRC3 SPTBN5 NPB KIF13A POLB ZSWIM8 MTHFD1L DIO3 NSUN5 ROBO3 EMP3 BMP5 TNFRSF14 GPR157 MROH1 TBC1D3B SF1 PGGHG PCDH12

Column: mmc3.xlsx-VENN_UP-11_common_elements_in_H1N1_icMERS_and_COVID19
Caption: Multimedia component 3
Genes (10): SAA4 PFKFB1 RNF183 MMP9 VNN2 KCNJ12 MILR1 CSF3 C17orf67 MMP13

Column: mmc3.xlsx-VENN_UP-6_common_elements_in_H1N1_and_COVID19
Caption: Multimedia component 3
Genes (5): CDH16 RFPL2 PRSS27 CCIN SLC51A

Column: mmc3.xlsx-VENN_DOWN-61_common_elements_in_icSARS_H1N1_and_icMERS
Caption: Multimedia component 3
Genes (58): BMS1 CCNA2 FKTN STXBP5 TIFA ATP11B PRRC1 RBM20 MTARC1 NBPF1 ZNF776 PTGES3 HOOK1 HIRIP3 ZNF586 USP13 PTPRN2 ENSA XPOT NEK2 TCHH KIF21A ZNF780A ZNF26 LPAR3 ATP2B1 ZNF2 E2F7 WNK2 ZWILCH EIF4A2 RNASE4 H6PD MTAP GCNT3 EPM2AIP1 TMEM97 MGST1 IL6R S1PR5 EIF3A PDK3 ZNF436 KDM4C CLK4 PTGR3 TAF1 DAP CEACAM7 KHDRBS3 PAQR4 NDRG1 ABCD3 SHMT1 MEX3B SYTL5 BPNT2 SLC23A2

Column: mmc3.xlsx-VENN_DOWN-65_common_elements_in_icSARS_and_icMERS
Caption: Multimedia component 3
Genes (60): TPM3 ENTPD5 UPF2 BRF2 GABRB1 CCDC117 NOS1 OSBP BCOR DYNLT2 RBFOX1 TRIM14 TNC NADK KIR2DL4 ITGA6 TAS2R50 TAOK3 UMODL1 SEC24A SLC6A14 LNPEP UPF3B C14orf119 MAP4K3 HMGCS1 FKBP5 QKI PDIA6 NR5A1 BZW1 MPPED1 CLK1 PLEKHH1 AGR2 SLC6A8 GUCY1B1 LST1 ARID5A ZKSCAN4 MMP28 KRT38 SYNCRIP TSSK4 CLCA2 SERPINB7 FAR1 ADAM15 FUBP3 AIRIM TXNL4B OR6K2 DENND2A BMAL2 TRHR IL20RB POGLUT3 TAAR8 EPB41L3 OR10A4

Column: mmc3.xlsx-VENN_DOWN-71_common_elements_in_icSARS_and_H1N1
Caption: Multimedia component 3
Genes (59): ZNF678 ZNF77 GADD45G ISM1 SLC24A3 UGGT1 XBP1 SYT16 COBLL1 CA12 BRI3BP PTGS1 CNST ROPN1B CPM CCNO B3GAT2 ATP7B AP5M1 ERC1 EXO1 SCRN3 ZNF554 PRKAA2 ACACA TMEM132B FAM199X GALNT16 DNAJC21 CRACR2A PCLO MCUR1 KMT2A METTL2B GM2A PTCH1 PLPPR3 SHISA9 OCA2 LHX2 KRT28 AMD1 MYCL GNRH1 CPS1 MTHFR TSPAN5 SLC5A5 SOWAHD OTUD1 ROPN1 LARP1B CEMIP RBIS ZNF740 BUB3 ZBED8L PRSS23 EPB41L4A

Column: mmc3.xlsx-VENN_DOWN-11_common_elements_in_icMERS_and_COVID19
Caption: Multimedia component 3
Genes (10): C1QL1 RCSD1 LGI3 ESRRB PTPRQ CSF1R PPP1R2B HSD17B13 ZBTB16 NSG2

Column: mmc3.xlsx-VENN_DOWN-5_common_elements_in_H1N1_icMERS_and_COVID19
Caption: Multimedia component 3
Genes (5): ALOX15 VASH1 FAM181B GIPC2 KLHL6

Column: mmc3.xlsx-VENN_DOWN-14_common_elements_in_H1N1_and_COVID19
Caption: Multimedia component 3
Genes (13): LRRC34 KCNE3 STON1 CRYM NME9 PDK4 IFITM10 FMO3 TEKT5 MAT1A DNAH7 MYLK TMEM121
